Paper: PMC5779951
Source: Rummagene, which extracts columns of genes from supplementary tables. Genes are given as human symbols even where the study used another organism, and not in the table's order.

Column: mmr-16-06-8763.nxml--Gene_name
Caption: Foster City, CA, USA. The primers for detecting genes were designed using Primer Express (**Table II**)  Primer sequence for the PCR in this experimentMMP8CNTFFasLIL-1βIL-4IL-6IL-10GAPDH
Genes (6): CNTF GAPDH IL10 IL4 IL6 MMP8
